Paper: PMC8519939 (part 3 of 6)
Source: Rummagene, which extracts columns of genes from supplementary tables. Genes are given as human symbols even where the study used another organism, and not in the table's order.

Column: 41525_2021_248_MOESM5_ESM.xlsx-E2F1_UP_V1_DN-Ensemble_gene_ID; 41525_2021_248_MOESM5_ESM.xlsx-E2F1_UP_V1_DN-Gene_name
Caption: sets comprised of up- or down-regulated genes in Cluster 2, Cluster 3, and Cluster **4**  Supplementary Data 4
Genes (185): UQCC3 EVI2A PPP3CA COL3A1 EBF1 STAT3 KXD1 SYNPO FCHO1 POLD4 F3 USP19 STOM DAB2 B4GALT3 TGM2 ACKR3 PHLDA1 UNC93B1 LGALS2 MYC TRIB3 STAC PAK3 IL18 SLC6A8 NHSL1 WDFY2 GFRA1 SLC1A1 CAVIN2 GSTA4 CYP1B1 SEMA4B CAPN2 AMPD3 RASA3 ZBTB20 CIRBP ITPR2 ANXA8 ZMYND8 PDE4DIP ZC3H12A EPS8 PSEN2 HMGCS1 NOTCH2 DCAF8 LBP TGFB3 TCF4 VPS45 MMP7 SERAC1 RAP2B COL11A1 POU5F1 SGK1 KMT2E CCND2 ATP2A3 HES6 DTX2 SCAMP1 CXCL5 PLIN2 AJUBA PTGS2 PTGS1 APC2 RGS2 STX4 PLA2G4A ACOX1 CD3E MTARC2 BCL6 ERBB3 ASL TMEM45A ANXA1 IL1R1 SEC23A SLC35E4 CALML4 MCL1 AVPI1 ST3GAL4 MDN1 CCNG2 PKD1 IDH1 TRAF3IP2 GADD45A TRIM41 MDK TGFB1I1 EFNA4 NPR1 LIPE IL6ST RAB9A PDZK1IP1 RALGDS LCLAT1 CYTIP ANXA4 GBP2 RMC1 CXCL1 RUNX1T1 SIX5 AQP8 NFKB1 LXN NUMA1 CSF1 PPTC7 WDR26 CPT1A UBE2H A4GALT MX1 RTKN CCL2 KLF3 IFT20 LAMA4 KLF2 CHRNA7 RAB11FIP5 APBB2 ALDH1A1 HLA-A FMO3 NFKBIZ SLPI TNXB BAG3 XPR1 SASH1 DOK1 IFIT2 RUNX2 LRIG1 FAS PTDSS2 MLX C3 ALAS2 APBB1IP SNAPC3 ADAMTS1 ZFR2 SAMD10 XBP1 PLAT LIMA1 TUBG2 CD47 ADARB1 SLC11A2 RSRP1 TSHR TANK PDGFRA PLK2 PLET1 NDRG4 VCAN PGD SNAI1 IL33R GHR TRAPPC4 ANGPTL4 STAT6 PLXND1 ABLIM1 CREBRF SERTAD1 ENTPD6 ALDH3A1 CRIP2

Column: 41525_2021_248_MOESM5_ESM.xlsx-CRX_DN_V1_DN-Ensemble_gene_ID
Caption: sets comprised of up- or down-regulated genes in Cluster 2, Cluster 3, and Cluster **4**  Supplementary Data 4
Genes (131): GDAP1L1 LRRC4 PYCR1 DHX32 FRMD6 SH3BP4 FABP5 KSR1 TMEM176A HLA-A CEBPD MAP3K8 CAPN12 EYA1 TGM2 DYNLT2 CDH20 B3GNT2 GFAP TMOD1 PHOSPHO1 FMN1 FKBP5 LDB1 C1QC RAI14 STEAP4 COL16A1 TNFRSF12A CD44 GLIPR2 SEMA5B GHRH S100A16 MYOCD TAGLN2 MYOZ1 BCL3 SKAP2 TECTA CRYBG3 SLC60A1 PTER ZDHHC14 INHBB GNG11 EGR1 FMO3 RXRG JAM3 SPSB2 TIMP1 DUSP16 PCOLCE PLEC SLC26A4 PLAT TLE1 CEBPB SMPDL3A PLOD2 CHRNB4 SLC22A7 DDX3Y HNF1A RGL3 SPG21 IRF5 NAB1 EFNA1 CHAC1 COL4A2 H6PD CLRN3 ACSS1 TNNC2 ATP8B2 NFKB1 CAMK2B OSMR CHRNA3 KLF10 PHOX2B TRIM13 SMOC2 ST3GAL3 RNASE4 TNFRSF13B LXN C1QTNF6 APOBEC2 CCKBR HSD17B2 JUNB DCAF4 CALCA S100A6 FUT4 BACH2 PALS2 ACBD6 RBP4 FABP7 CTNNAL1 CEBPA CADPS2 SERPING1 PRDM1 SEL1L3 SOCS3 TMBIM1 INSM1 PCSK2 TUBB6 KDELR3 ANXA2 CXCL13 FOXD1 LIX1 NAB2 LIN28A LAD1 INSM2 CNMD WWC1 CDKN1A ARHGEF28 PPP1R14A HLA-F NUPR1 TRPC3

Column: 41525_2021_248_MOESM5_ESM.xlsx-CRX_DN_V1_DN-Gene_name
Caption: sets comprised of up- or down-regulated genes in Cluster 2, Cluster 3, and Cluster **4**  Supplementary Data 4
Genes (130): SLC26A4 TRPC3 JUNB HLA-A CHRNA3 NAB2 FABP7 SEL1L3 PCSK2 PRDM1 EGR1 NFKB1 ACBD6 GDAP1L1 FABP5 C1QTNF6 IRF5 LXN GHRH DHX32 SLC22A7 ACSS1 CALCA PPP1R14A HSD17B2 SMPDL3A TRIM13 RAI14 STEAP4 CNMD CCKBR RBP4 CADPS2 TAGLN2 ANXA2 HNF1A S100A16 FRMD6 TECTA DYNLT2 NAB1 C1QC MYOZ1 TNFRSF12A ARHGEF28 FKBP5 KDELR3 CHAC1 SPG21 CRYBG3 B3GNT2 NUPR1 PYCR1 TNNC2 CDH20 EFNA1 ATP8B2 CDKN1A BCL3 SKAP2 INSM1 CAMK2B KSR1 TLE1 EYA1 APOBEC2 PTER SERPING1 MYOCD TIMP1 TMBIM1 JAM3 BACH2 PCOLCE LAD1 TGM2 RXRG LRRC4 CTNNAL1 DCAF4 TUBB6 CXCL13 INHBB COL4A2 SOCS3 OSMR MAP3K8 TNFRSF13B CAPN12 LIN28A COL16A1 DUSP16 FMO3 CHRNB4 CEBPB CD44 GFAP TMOD1 PLAT KLF10 HLA-F INSM2 WWC1 GNG11 FOXD1 ZDHHC14 SEMA5B TMEM176A ST3GAL3 S100A6 CEBPD FUT4 SH3BP4 PLOD2 LDB1 SMOC2 FMN1 GLIPR2 SLC60A1 H6PD DDX3Y PLEC RGL3 RNASE4 PHOX2B PHOSPHO1 CLRN3 CEBPA SPSB2 LIX1

Column: 41525_2021_248_MOESM5_ESM.xlsx-BMI1_DN_V1_DN-Ensemble_gene_ID
Caption: sets comprised of up- or down-regulated genes in Cluster 2, Cluster 3, and Cluster **4**  Supplementary Data 4
Genes (135): SCNN1A EFHD1 GAS7 BLVRB WNT16 HOXB13 ISOC1 KANSL3 IFITM1 PDE4B DDX60 STON1 CLIP3 CREM GAS2 KCNJ16 TFF2 PDE5A SFXN1 GPR88 TFAP2A PCDH8 IDH1 PDCD4 IFI27 CERT1 ARHGAP12 PID1 TEX14 TMEM176B NDRG2 TNP1 DYNLT3 WFDC2 MYH13 LMO3 CYP11A1 SH3BGRL PRPF6 ECH1 CNMD CTAG1A DCTN6 ABHD8 TP63 EPHA4 PRPH TMEM176A SOX2 IFI44L CES1 TRIM2 MSX2 TRAF3IP2 CHL1 TSPAN1 LANCL1 KLF15 TNNT1 PIK3R3 GPX3 MSRB2 EGR1 ETFB ID4 ARHGAP15 COL9A3 GTF2I PRDX2 ETV1 PNMA8A SSPN GPR162 SLC17A6 SSBP2 SNAI1 PLS1 TRAPPC6A NENF H3C8 WDR25 FOS TMT1A BMI1 SNX4 EHHADH BORCS6 API5 DNAJC12 TTC33 HS6ST1 TSPO GPD1L SEMA3E H2BC21 SLPI CCKAR C1orf54 FAM76A DPYD MVP CA2 ALX4 LPAR2 IFI6 BRCC3 MAOB CDH22 CITED1 DOK5 S100A4 PPARGC1A CHMP2B PEG3 PCP4 H4C8 NMNAT2 CTNNBIP1 EEF1A2 GTF2A1L SELENOP CAB39 RXRG SUCLG2 BST2 TRPS1 ZNF423 PLEKHA4 SOCS2 TCEAL2 ESRP1 IL1R1 SIM1 PADI2 VAV3

Column: 41525_2021_248_MOESM5_ESM.xlsx-BMI1_DN_V1_DN-Gene_name
Caption: sets comprised of up- or down-regulated genes in Cluster 2, Cluster 3, and Cluster **4**  Supplementary Data 4
Genes (136): TNNT1 CLDN16 DOK5 GTF2I PDE5A GPX3 SOCS2 WDR25 GTF2A1L MAOB SLC17A6 CYP11A1 SNX4 MYH13 ZNF423 TRPS1 ALX4 PCP4 BLVRB DYNLT3 TSPAN1 ARHGAP15 IFI27 SCNN1A IDH1 SFXN1 LANCL1 CHL1 TMT1A PLEKHA4 DCTN6 NENF TRIM2 CHMP2B NDRG2 PID1 KCNJ16 BORCS6 EGR1 ID4 PLS1 PRPH GPD1L EPHA4 CES1 PADI2 TRAPPC6A S100A4 PRDX2 SEMA3E FAM76A MSRB2 H2BC21 C1orf54 TRAF3IP2 PIK3R3 CERT1 IL1R1 GPR88 EEF1A2 TFF2 ETFB COL9A3 ETV1 TEX14 PDCD4 ESRP1 EHHADH TTC33 BMI1 GPR162 KANSL3 WFDC2 PPARGC1A CA2 TSPO BRCC3 HOXB13 SOX2 CTAG1A CAB39 DPYD SSBP2 PNMA8A MSX2 MVP PEG3 SSPN BST2 GAS7 SELENOP VAV3 IFITM1 LMO3 NMNAT2 H3C8 SUCLG2 PDE4B CLIP3 CNMD TCEAL2 API5 IFI44L CDH22 CTNNBIP1 ARHGAP12 FOS STON1 TMEM176B IFI6 SLPI TMEM176A TNP1 HS6ST1 SNAI1 TP63 PCDH8 TFAP2A CCKAR SIM1 PRPF6 GAS2 RXRG ISOC1 DNAJC12 SH3BGRL ECH1 LPAR2 H4C8 ABHD8 CITED1 WNT16 KLF15 DDX60 EFHD1 CREM

Column: 41525_2021_248_MOESM5_ESM.xlsx-PTEN_DN_V2_UP-Ensemble_gene_ID; 41525_2021_248_MOESM5_ESM.xlsx-PTEN_DN_V2_UP-Gene_name
Caption: sets comprised of up- or down-regulated genes in Cluster 2, Cluster 3, and Cluster **4**  Supplementary Data 4
Genes (132): CLPB PTGS2 ANXA3 KRT15 HSPB8 GPR183 AHSP ARHGEF5 TNFRSF10D GPM6A SPIB MYL10 IL4R ARHGDIB KRT75 ERN2 ST3GAL4 TBX5 LIPG EMP1 IL17A CHRM4 NID2 RND1 CLIP4 RHBDF1 CD86 CPA4 CA5B ALDH1A2 ZNF549 SPOCK1 MON1B SAMD4A CHAC1 ULK4 SERPINB5 LOXL2 CASP4 IL7R UTRN GRID2 AGPAT4 ZMAT3 APOL3 TP53I3 IL1B GK3 PCSK7 NAALAD2 NNAT MC3R PLPP3 TNFRSF10C KRT32 SATB1 MPV17 SERPINA5 PLAU ALDH1A3 ANO2 LCN2 DNAJB5 IL32 THBS4 CUEDC1 TIGAR TMEM127 GMIP IL11RA DENND2A GLRA2 SLITRK3 NAV3 SECTM1 CXCL8 LPAR1 KCNJ3 ARVCF ATP2B2 GNA14 OTUB2 BBC3 AKR1C3 GPR87 JUN SLC66A3 SLC1A3 PC ANKMY1 VPS13C ZNF668 FYB1 OVGP1 CHRDL1 NOL4 CEP41 TRIB2 HTR1B LAMA3 HSPA4L LIG4 ZMAT5 OSGIN1 LSP1 KLHL28 CTNNBIP1 CEACAM21 COL13A1 P2RY2 ANGPTL4 GYS2 CSF1 G0S2 BIRC3 TSHB UPK2 BNC2 ARL4C VAMP5 SLCO1B3 EHF SLC2A4 OR12D2 DEFB126 KLK10 CCL16 AKR1B10 HSPB7 SH3BGR RTN1 SPAM1

Column: 41525_2021_248_MOESM5_ESM.xlsx-CAMP_UP_V1_DN-Ensemble_gene_ID; 41525_2021_248_MOESM5_ESM.xlsx-CAMP_UP_V1_DN-Gene_name
Caption: sets comprised of up- or down-regulated genes in Cluster 2, Cluster 3, and Cluster **4**  Supplementary Data 4
Genes (192): GEM ENTREP3 AKAP12 MAL2 ATP2B1 MYO5B SNRPA EZR PTPRC SRSF2 NUDT11 TMBIM1 RALGAPA1 SERINC1 SH3PXD2A TIMP2 ZFP36 TMSB4X PES1 RWDD2B PAEP BACE1 CDCA7L SLC15A2 PELI1 OAT MAPK1 SERPINB2 MYH10 MFN1 HSPA1A BZW1 ACAT2 LTA RASD2 TLN2 BSN TUBB4B STXBP1 SLC13A4 ESYT1 PKIA TANC2 INSIG1 NFKB1 NCF2 CCR9 MYO15B ENO2 DCAF6 RAP2A CCND2 UBTF RGS18 DST PALLD CELF2 FOSB UBE2E2 TSPAN5 SNN ASAP2 PTBP3 EIF4B USP38 ZCCHC14 IDS SEPTIN11 FOXN3 PINK1 SLC17A7 SYT11 RNF138 BAG6 ATL1 PLS3 ITPA CD83 TRPC1 DDAH1 MAP4K4 ITSN1 BACH2 MPZL3 GLS EPB41L3 FSTL1 THSD7A KCNN4 SYPL1 DEDD2 IL7R BIRC3 ERC2 TSC22D1 ATP2B4 AKT3 ETS2 SVEP1 DNAJA1 CHST15 LRRFIP1 TMEM97 RERE PLEK ZMIZ1 TUBB3 SPOCK2 CD160 CAPN12 PCLO PRDM8 ID2 PRDM1 ABLIM1 MTMR9 ARHGAP5 LMBR1 MAP2 UBTD2 ANXA1 ATP9A GLO1 NDRG1 IL4R TUBA4A IQCK HSP90AA1 HENMT1 USP36 SLC2A3 TJP1 DLG5 HINT1 ME1 CALM1 IGFBP5 DAG1 FRY RGS1 MED4 CAMK2D SEL1L3 KLHDC4 PHLDB1 MBD2 UBE2QL1 NAP1L2 NFATC2 MS4A6A SEPTIN7 NDRG4 FUT8 BCR GNAQ PAM TUBB2B CLK1 SMARCC1 ANKRD6 ARHGEF12 EIF4E TTYH3 AK5 RPL7 RAB31 GNG12 KBTBD11 HSPA8 DPYSL3 SCG5 JARID2 RETREG3 RRAD PTPRD BCL2L13 ATP8A1 UNC79 PAK3 P2RY10 PFKFB4 PCYOX1L CASP7 DYNLL1 SRRM1 NPEPPS CHST2 GAL3ST3 NAP1L1 TARBP1 NYNRIN TMEM98

Column: 41525_2021_248_MOESM5_ESM.xlsx-STK33_NOMO_UP-Ensemble_gene_ID
Caption: sets comprised of up- or down-regulated genes in Cluster 2, Cluster 3, and Cluster **4**  Supplementary Data 4
Genes (283): MMP10 ICAM1 HSD11B1 ARL4C PINLYP WNT5A BTBD7 SDC4 C5AR1 HINT3 CC2D1B UBE2W CDC37L1 CNIH3 FBXL13 RND3 DOLK MANBAL PTPN3 UNK GPRIN3 SEMA4D ZFP36 PSD3 TLR1 SCG2 PPCS DDIT4L WDR19 ARNT2 KMO RIT1 GFPT1 KDELR3 MAP4K3 CD300C ZBTB18 BTG3 MMP1 HACD4 GNG11 KLHL28 ARRDC3 EMP1 LAMB3 TM6SF1 MTSS1 CXCL2 RGS2 SEPTIN10 ZFP36L1 EGR2 ADAMDEC1 ACVR1 KCTD3 GCNT2 PPP1R3B SETBP1 TFEC EOMES DNAAF4 STX12 CADM1 A2M TRIM23 SIGLEC9 GDF15 SGK1 IL10 WBP2 NAMPT KIFC3 COL6A3 RAB8B RELCH NRAS PPP3R1 SAMD9L MGAT4B RHOB MYOZ2 GBP3 PANX1 JUN PTGFRN HMOX1 BBS12 CRK SGPL1 SIPA1L2 TNFAIP6 FABP4 HBP1 PGBD5 CAMK2D ADGRE2 BCL3 COQ10B FCHO2 CLEC7A STAM2 DENND1B MIDN NCEH1 RNF149 H2BC8 KBTBD8 FAM114A1 FAM234B DOCK4 KLF6 ABCA1 CXCL6 VWA5A OSTM1 BCL6 USP53 REC114 HAVCR2 RNASEL CREBL2 LY6K RIN2 DCANP1 GNPDA2 ADAM28 MERTK RAB12 C3AR1 THBD KYNU LDAF1 ZNF222 IL1R1 IL6ST RNF19A CACUL1 SYNJ1 IL1A TMEM255A AUH KIAA0232 IRS1 TBCEL CFL2 AQP9 ABHD2 KIFBP CCL4 RETREG2 CLVS1 MAP3K8 TPSAB1 KITLG ELK4 FOS FCRLB CREBRF HECW2 NR1D2 YES1 HCAR3 HECTD2 MORN2 TDO2 JUNB ASPH AKTIP STK17B HNMT CAB39L GLIPR1 PPP1R15A PELI1 IER3 KCNJ15 FAM199X SLC11A2 RABL6 ARL5B EPAS1 DAPK1 NUAK1 PID1 GJA1 GPR137B MAFF DNAAF9 SAR1B RASGRP3 GALNT4 CTTNBP2NL EFNB2 JAKMIP2 CXCL3 C1QC GAN IFT70B NKIRAS1 ACP5 CCDC71L OTUD1 STX6 IL10RA ULK2 FAM13A LRRC25 TGIF1 DUSP5 CYP2E1 IL1B CXCL1 THAP1 ARID5B ATG14 CSRNP1 ATG101 CPEB4 FOXQ1 UBE3C SQSTM1 NRP1 ZIC2 KCNJ2 CCL20 PLAU BTG2 FNDC3A SLC24A3 CD80 ZMYND11 APPL2 DPY19L4 PTBP2 LY96 WHAMM DUSP1 COXFA4L3 ACSM3 UEVLD EGR3 MTMR9 PPBP SLC12A6 PHLDA1 PTX3 FBXO32 TREM1 SOS1 UPP1 TWF1 CGRRF1 DAB2 OLR1 TNFSF15 ZEB2 STC1 TRIP11 SPRED1 CAPRIN2 GASK1B IFI16 GNA12 TLR6 GPNMB CLEC2B LCOR PTPRO NPEPPS IL1R2 P2RY14 WDR20 NECAP1 ZCCHC14 LACC1 DCSTAMP ST3GAL1 LIMK1 IL7R H2BC4 TUBB2A ANKRD12 GPATCH2

Column: 41525_2021_248_MOESM5_ESM.xlsx-STK33_NOMO_UP-Gene_name
Caption: sets comprised of up- or down-regulated genes in Cluster 2, Cluster 3, and Cluster **4**  Supplementary Data 4
Genes (282): NPEPPS KLHL28 CRK H2BC8 HECW2 MYOZ2 ULK2 CLVS1 CFL2 CXCL3 YES1 GPR137B SGK1 LAMB3 COL6A3 RASGRP3 PGBD5 LACC1 EGR2 C1QC BTBD7 IL6ST FCHO2 HECTD2 ARNT2 ABCA1 SLC11A2 PPP3R1 JUNB CREBL2 EFNB2 TBCEL KDELR3 CXCL2 CXCL1 FBXL13 IL10RA GLIPR1 JUN PPP1R3B ZFP36 LIMK1 DUSP5 SPRED1 GNA12 IL1B COXFA4L3 DNAAF4 BCL6 NR1D2 IER3 ADAMDEC1 APPL2 CCL4 GNG11 CNIH3 PELI1 ASPH RHOB HNMT HSD11B1 CREBRF KCNJ15 HBP1 REC114 TM6SF1 HAVCR2 UEVLD IL7R MGAT4B FNDC3A PTX3 LY6K NAMPT ARRDC3 ANKRD12 FABP4 ZBTB18 A2M DUSP1 ZMYND11 CCL20 FCRLB MMP1 KIAA0232 FBXO32 GJA1 ARL4C FAM234B TMEM255A C3AR1 RNF149 KIFC3 IL1A GNPDA2 GASK1B FAM13A NRP1 CD300C DAB2 RAB8B CTTNBP2NL RETREG2 TNFAIP6 ATG101 GBP3 CACUL1 THAP1 MAP3K8 ZEB2 TGIF1 GFPT1 EPAS1 NCEH1 DNAAF9 PSD3 WHAMM TUBB2A MAFF COQ10B MORN2 DCANP1 ZFP36L1 WDR19 OTUD1 ACP5 AUH UBE3C PTPN3 MERTK VWA5A ZCCHC14 RAB12 SEMA4D RGS2 MAP4K3 CSRNP1 TLR1 MTMR9 EGR3 PTPRO DPY19L4 FAM199X TPSAB1 LY96 ZNF222 MANBAL IRS1 PINLYP SIPA1L2 ACVR1 KCTD3 SQSTM1 BCL3 NRAS MTSS1 SOS1 NKIRAS1 ST3GAL1 GPNMB SAMD9L TREM1 PPBP KIFBP USP53 CLEC7A PLAU OSTM1 UBE2W ARID5B CAPRIN2 CLEC2B HINT3 WNT5A SETBP1 DOLK TNFSF15 CADM1 TLR6 RIN2 RND3 GPATCH2 THBD PANX1 RABL6 SIGLEC9 RNF19A STC1 AQP9 ELK4 EOMES STAM2 IL10 CD80 CAB39L TRIM23 FOXQ1 CPEB4 ZIC2 MMP10 LRRC25 FAM114A1 SLC12A6 UNK CYP2E1 ARL5B LDAF1 KLF6 HACD4 TDO2 DCSTAMP BBS12 DOCK4 RELCH HMOX1 DDIT4L KITLG C5AR1 SGPL1 ATG14 GALNT4 TWF1 STX6 KCNJ2 RNASEL P2RY14 ADGRE2 PTBP2 CDC37L1 UPP1 GCNT2 SDC4 WBP2 IL1R1 NUAK1 RIT1 STX12 LCOR KBTBD8 WDR20 CAMK2D PID1 BTG3 DENND1B SEPTIN10 PHLDA1 CC2D1B PTGFRN ABHD2 H2BC4 SYNJ1 KYNU KMO ADAM28 PPP1R15A GDF15 MIDN IFI16 NECAP1 OLR1 CCDC71L EMP1 BTG2 SAR1B PPCS ICAM1 CXCL6 IL1R2 FOS DAPK1 ACSM3 TRIP11 SLC24A3 JAKMIP2 CGRRF1 GPRIN3 HCAR3 GAN TFEC SCG2 STK17B AKTIP

Column: 41525_2021_248_MOESM5_ESM.xlsx-RELA_DN_V1_UP-Ensemble_gene_ID; 41525_2021_248_MOESM5_ESM.xlsx-RELA_DN_V1_UP-Gene_name
Caption: sets comprised of up- or down-regulated genes in Cluster 2, Cluster 3, and Cluster **4**  Supplementary Data 4
Genes (145): VDR GPR85 AP4E1 FOSB USP9Y CDHR5 FGF17 MAK CDKN2B DUSP8 ZFP36L1 ZNF286A JUNB IL1B EFNA1 GLS2 KLF10 FOS SAMSN1 PIP FXYD7 MTMR11 DAPP1 SCG5 XCL1 VEGFB FGF2 KDM5D CRB1 MAGEB4 EGR1 PTGS2 MYBPC3 PRDM11 JUN CHST1 KMT2D PPP1R15A F9 NOVA1 GAS7 FLRT1 SLC27A6 TNFRSF9 PEX6 RNF39 HOOK1 DNMT3L GRAP APOB ZNHIT2 ZFP37 CYP26B1 FHL5 ETFDH F3 SIRPB1 LHCGR RNF25 DEFB1 INTS6 ATP5F1C CD38 P2RY10 NLK SLC6A14 KLF6 SNAPC1 TPMT CCL2 DEPP1 GAD1 CLK1 NOL4 GNRH1 PNLIPRP1 SIRT4 P2RY11 CTF1 TRIM38 NTS ATF3 ZNF222 CLDN15 PGGT1B BIN1 TNC PDK1 WASL DGKI MC3R TANK PAFAH1B2 KCNA1 SRCAP PPAN GPT MS4A3 PODXL2 ESM1 NFIC DLGAP1 DYSF BCO1 ATP8A2 GLYAT GHRH VEGFA MEP1B TREX1 GADD45B LMO7 ADAMTS13 BPNT1 LAMC2 ZNF165 WRNIP1 KCNJ16 GJB1 ZNF324 TLX1 ATP2A1 PRKG1 HTR1F FZD9 LGMN CDK5R2 TEX14 KCNC4 PDE5A KCNQ4 ULBP2 KMO EGR3 SLC7A1 THBD ZFP36 GPR183 AGPAT4 APBA2 CRYGA FOSL1 RIPK1 SNAI1 CST5

Column: 41525_2021_248_MOESM5_ESM.xlsx-MEL18_DN_V1_UP-Ensemble_gene_ID; 41525_2021_248_MOESM5_ESM.xlsx-MEL18_DN_V1_UP-Gene_name
Caption: sets comprised of up- or down-regulated genes in Cluster 2, Cluster 3, and Cluster **4**  Supplementary Data 4
Genes (139): SLC16A6 FADS3 INHBE ATP13A2 IL7R MMP7 SPP1 MT1F CLDN1 DDIT4 PDCD1LG2 CDH13 NT5E VEGFC GDF5 ECM1 COL7A1 HBEGF TYRO3 HS3ST3A1 C2CD2L LIF COL16A1 ADAM19 TGFBR3 ITPR3 GREM1 CRISPLD2 FGF21 SUN2 HLA-DQA1 KCNJ15 F3 SLC7A11 STEAP3 DDX11 TEK ENTPD6 LRIG1 LHFPL2 JAG1 SLC1A5 CDCP1 ABCC5 PMEPA1 PLAUR LCP1 SIK1 FZD6 PYGB ITGA3 TGFB2 BDKRB2 CA12 PLAT PIEZO1 VEGFA SLCO2A1 TNFRSF9 C2CD2 KMT2A GPR3 EPHA2 KIF21B ITGB8 SLC22A4 TFEC HAS2 ABLIM3 GAL CSF1 CHST2 LAMB3 VNN1 SLC2A6 FJX1 GFPT2 CCND1 TNFRSF8 SLC19A1 WNT5B MMP15 ITGA4 TNFAIP6 ZC3H12A NRP1 FURIN C3AR1 TIE1 NRP2 EDN1 CLSPN SLCO4A1 MICA ASPH FOSL1 STC2 LPL P2RX5 COL13A1 SLC1A4 CSF2 MICB C3orf52 TNFSF9 SLC6A9 ARL4C TMEM51 CSPG4 CTSS PAPPA ADGRE5 ADAM12 CCN4 STX1A KCNN3 CHST11 VLDLR ERO1A FAP SLC29A1 PLXNA1 TAP1 P3H3 CPA4 SLC7A5 ITGA5 ADM SRPX2 CHST3 PTHLH INHBA CXCL1 CD83 AGRN MEOX1 GNB3 LTBP4 CACNG4

Column: 41525_2021_248_MOESM5_ESM.xlsx-STK33_UP-Ensemble_gene_ID
Caption: sets comprised of up- or down-regulated genes in Cluster 2, Cluster 3, and Cluster **4**  Supplementary Data 4
Genes (274): RND3 EGR3 FOXQ1 TFPI2 PID1 H3C12 IFT70B FOS MTMR9 H2BC8 MAFB CDKN1A SGK1 LCOR DUSP8 CSRNP1 WDR20 GPATCH2 REC114 NUAK1 CNIH3 GPR137B GASK1B SULF2 TMEM71 PPCS VSIR PLCXD2 DAAM1 ZFP36 NRP1 HBP1 RGS2 IL10RA JUNB BCL6 LY96 CD36 ADAM28 RNF121 IL1A VSIG4 SOS1 DNAAF4 WDR19 DAPK1 RTN1 FABP4 NCF2 ABHD2 APPL2 NBEAL1 FNDC3A TDO2 LPAR6 ZEB2 CXCL3 CREB5 OTUD1 ARL5B DUSP1 DPY19L4 CXCL1 RNF141 H2AC6 GAN TWF1 MTSS1 JUN KYNU ICAM1 ITGB8 SYNJ1 ZNF222 PPP3R1 UBE2W CREBRF TLR6 RAB12 TRIB1 CLDN1 SLC38A6 MILR1 MSS51 GPR65 TFEC RIN2 RHOC H3C1 UNK BMF LRRC25 CPEB2 ZMYND11 TRIM23 THAP1 HECW2 CYTH2 PHLDA1 COXFA4L3 CD101 BTN2A1 MPEG1 FGL2 AMN1 FAM177A1 CFL2 KMO SMIM14 UPP1 GPR137C BCL3 ATG14 GLCE SLC7A11 BBS12 ZBTB18 PKIB EMP1 SCG2 RHOB SETBP1 TNF DOCK4 UNKL CCN3 CACUL1 AQP9 FCHO2 MYOZ2 SPRED1 EGR1 PRTFDC1 MORN2 ATXN1 RASGRP3 GALNT4 BTBD7 DYNC2LI1 FNBP1L ADAMDEC1 GDF15 STX6 PPBP NAMPT NECAP1 DNAAF9 P2RY14 MMP1 AFF4 STX12 CLVS1 C5AR1 GPR135 BTG3 CC2D1B TTLL7 MATCAP2 RNF19B ZBTB6 GNPDA2 IRF9 PELI1 TP53INP1 ANXA1 KBTBD8 ACVR1 IL1B NCEH1 CD9 ADORA3 RNF149 PLAU VWA5A GBP3 ZCCHC14 ADM RIT1 ASB2 PANX1 COL6A3 SAMD9L CPEB4 KITLG NLRC4 IL6ST ZFP36L1 TNFSF15 TLR10 FCAMR CDKN1B DNAJC15 CLEC2B GLIPR1 BTG2 ABCA1 WNT5A BCL2A1 NFXL1 ARID5B TLR1 PPP1R15A TGIF1 H2BC21 SANBR USP53 RELCH ANKRD40 AKTIP NKIRAS1 MIDN GNG11 KLHL28 PPP1R17 IFI16 ACSM3 AUH NME7 SAMD8 MAP4K3 SLC12A6 CRK HINT3 SIPA1L2 CXCL2 H2AC17 HNMT KLF6 TMEM255A EGR2 CDC37L1 LIMK1 COQ10B PTPRO OLR1 ARRDC3 RGS1 STC1 WBP2 LMBRD2 CMTM1 FAM20C CYBRD1 GPRIN3 MFAP3 GPR34 SNX16 ASPH MANBAL HBEGF STAM2 DUSP5 CCDC71L OSTM1 GFPT1 H2BC4 LFNG CMTM3 TRIP11 SOCS6 SQSTM1 TFPI SEPTIN10 ANKRD12 TREM1 TYROBP GJA1 CCL4 RNF19A HMOX1 THBD KCNJ2 HAVCR2 MAFF

Column: 41525_2021_248_MOESM5_ESM.xlsx-STK33_UP-Gene_name
Caption: sets comprised of up- or down-regulated genes in Cluster 2, Cluster 3, and Cluster **4**  Supplementary Data 4
Genes (275): AQP9 MTMR9 SIPA1L2 RHOC PKIB NECAP1 MSS51 GASK1B NUAK1 UPP1 ANKRD12 GPRIN3 NCF2 DUSP8 CD36 ITGB8 ZCCHC14 DAAM1 NCEH1 NME7 ZNF222 AMN1 OTUD1 CCDC71L MTSS1 TTLL7 ABHD2 SGK1 GPR137B FAM20C SCG2 KYNU IL1A RGS1 ARL5B KCNJ2 MAFB GBP3 PHLDA1 ZBTB18 MYOZ2 TMEM255A DAPK1 DNAJC15 ANXA1 COL6A3 REC114 TGIF1 TRIB1 ZBTB6 NRP1 KLF6 LRRC25 RGS2 TWF1 CD9 ADAM28 LIMK1 PANX1 NCOR2 ASB2 ATG14 SPRED1 SOS1 MFAP3 UBE2W ZFP36L1 NLRC4 RHOB TYROBP PPBP KMO RNF149 CFL2 TMEM71 ZNF117 SMIM14 SULF2 FCAMR CPEB2 MAP4K3 DNAAF4 FNBP1L BMF WNT5A PELI1 ADM EGR3 OSTM1 GALNT4 ADORA3 IL6ST VSIR GPR137C CRK AKTIP ACVR1 SNX16 CD101 KITLG RNF19B DOCK4 CYBRD1 PLCXD2 STC1 CCN3 STX6 RELCH CMTM1 OLR1 LCOR LFNG RNF19A TNF GNG11 CNIH3 HNMT ARID5B EGR1 CXCL1 TNFSF15 H3C1 PPP3R1 SLC7A11 HECW2 BTN2A1 C5AR1 IFI16 ARRDC3 WDR19 MORN2 HAVCR2 LMBRD2 NKIRAS1 HBEGF GNPDA2 THBD RAB12 GPR135 IL10RA CSRNP1 RTN1 MIDN GAN GJA1 UNK KLHL28 ABCA1 EGR2 FAM177A1 CXCL2 BCL6 IL1B CDKN1B ZFP36 FOXQ1 PPP1R17 ATXN1 GPR65 HINT3 SETBP1 GLCE APPL2 RIT1 GDF15 CPEB4 HMOX1 WBP2 SLC38A6 PPCS ASPH ZMYND11 PTPRO H2BC21 CDC37L1 ANKRD40 LPAR6 JUNB TFPI2 H3C12 CLDN1 P2RY14 H2AC6 SLC12A6 AFF4 PRTFDC1 STAM2 FNDC3A SEPTIN10 CREBRF BTBD7 PLAU CLEC2B RASGRP3 MANBAL MMP1 CCL4 STX12 GPR34 RNF121 USP53 FABP4 PID1 FGL2 BCL2A1 SQSTM1 COXFA4L3 WDR20 CC2D1B CXCL3 PPP1R15A FCHO2 TLR1 KBTBD8 DNAAF9 NFXL1 TFPI DUSP1 RNF141 TDO2 CYTH2 MATCAP2 CREB5 MPEG1 HBP1 BCL3 TLR6 MAFF TREM1 ICAM1 DUSP5 BTG3 FOS CMTM3 RIN2 CDKN1A BTG2 H2AC17 NAMPT RND3 CACUL1 TFEC IRF9 TRIP11 AUH TP53INP1 GFPT1 GPATCH2 MILR1 SAMD9L VWA5A SOCS6 H2BC4 TLR10 NBEAL1 COQ10B TRIM23 SAMD8 DYNC2LI1 BBS12 LY96 VSIG4 GLIPR1 ZEB2 ADAMDEC1 EMP1 UNKL DPY19L4 SANBR H2BC8 SYNJ1 JUN ACSM3 CLVS1 THAP1

Column: 41525_2021_248_MOESM5_ESM.xlsx-RPS14_DN_V1_UP-Ensemble_gene_ID
Caption: sets comprised of up- or down-regulated genes in Cluster 2, Cluster 3, and Cluster **4**  Supplementary Data 4
Genes (186): CLEC5A SPINT1 MARCKS CD300A ANXA6 CD9 CRIM1 SH3BP5 LPXN GNAZ GNB5 SLAMF8 CEACAM8 CCL1 LY75 NR4A3 AZU1 KMO PYCARD LST1 ARHGEF3 PLAU BCL6 IGFBP7 P2RY14 PF4V1 PDE4D SPP1 ST3GAL6 ANXA3 RAB31 DMXL2 SASH3 CLEC7A GFI1 SLC31A2 GPR183 FBN2 BIRC3 CLEC2B HLA-DMB CASP1 SIRPA IFI16 FRY CCNA1 C3AR1 VNN1 TAC3 TYROBP SCN3A ITGAX PTGER4 CTSS SFXN3 KYNU EMP1 CTSG DNAJC22 IGSF6 PLK2 SNTG1 ADRA2A PILRA LY96 VWF SORL1 DCN CTSH TNFRSF10C ADAMTS6 HLA-DQB1 MDFIC CD69 PMP2 SEPTIN10 RASAL2 CELA2A MAF PDGFA ANKRD1 ACTA2 STX3 FUCA1 MX1 ZMAT3 CACNB4 GPR137B TNFAIP2 LECT2 SDC4 PID1 AIF1 CPM KCTD12 ADA2 PTPRO RIN2 PTPN22 BCL2A1 MNDA ITGB2 ADAMDEC1 TNFRSF9 RHOB HEY1 EGR3 ITGAL SPINK4 SESN1 TIGAR PRTN3 F5 JAG1 EPS8L2 NCF2 CDC42EP3 NKG7 SH3GL3 NYNRIN IL1RAP CXCL8 MYO1F PRG3 CALB1 CD14 CYP1B1 CDCP1 HESX1 F13A1 TM6SF1 PTPRE EVI2A CYFIP2 RASGRP3 PTPRG ARHGAP25 BST1 PLA2G7 TGFBI HCK RCBTB2 ACKR4 RBM47 MX2 ALCAM SMAD3 HLA-DMA EVI2B ATP8B1 CSTA MS4A6A CROT ANPEP COLEC12 ARL4C SEMA3D ITGAM FLVCR2 KBTBD11 CRTAM ATP8B4 TRIM36 LY86 CAPG SH2D2A PADI2 CEACAM6 GPNMB TRIM22 ADA ICAM3 TFEC IL1B GJA1 CR1 ENPP2 GDF15 RGL1 CCL2 ELANE CDKN1A PROM1 SPTLC3 CYSLTR1 MPL

Column: 41525_2021_248_MOESM5_ESM.xlsx-RPS14_DN_V1_UP-Gene_name
Caption: sets comprised of up- or down-regulated genes in Cluster 2, Cluster 3, and Cluster **4**  Supplementary Data 4
Genes (187): HLA-DQB1 CD69 LECT2 SH3GL3 SORL1 LPXN KMO JAG1 F13A1 SIRPA HLA-DMB CLEC5A GDF15 FBN2 COLEC12 ARL4C ANKRD1 CTSG TNFRSF9 KCTD12 CELA2A MNDA MAF ARHGAP25 ACKR4 SASH3 RASGRP3 RAB31 CR1 TYROBP CCL1 CASP1 CCL2 CXCL8 AZU1 CDCP1 CCNA1 SH3BP5 ALCAM CDC42EP3 GFI1 FUCA1 CPM PTPRO MARCKS TAC3 TGFBI BCL6 ST3GAL6 DNAJC22 EVI2B ADRA2A TNFRSF10C SPINK4 MYO1F VNN1 LY75 STX3 CALB1 TRIM22 PID1 MS4A6A IGSF6 PTPN22 BCL2A1 ANXA6 DMXL2 GJA1 GPR137B DCN PLA2G7 VWF GNAZ ACTA2 ITGAX PADI2 ICAM3 ITGAL CRTAM CYFIP2 PTGER4 LY86 BST1 KBTBD11 CTSH ITGB2 CYP1B1 PROM1 ENPP2 CTSS TNFAIP2 ARHGEF3 SLAMF8 PTPRE IL1RAP RCBTB2 PILRA CYSLTR1 SPP1 RASAL2 ANPEP FLVCR2 SNTG1 EGR3 SFXN3 RHOB PF4V1 SDC4 EMP1 SCN3A EPS8L2 CSTA HLA-DRB4 GNB5 CLEC2B CRIM1 KYNU SMAD3 BIRC3 SESN1 NYNRIN PDGFA CD14 RIN2 RGL1 LY96 ADAMTS6 SPTLC3 CDKN1A GPNMB IFI16 ITGAM C3AR1 NKG7 PDE4D PTPRG SEMA3D IL1B SEPTIN10 ADA HCK EVI2A ATP8B4 SH2D2A PRTN3 TFEC MPL CACNB4 ADAMDEC1 PRG3 CD300A ATP8B1 PLK2 TIGAR CD9 CEACAM6 CEACAM8 HESX1 GPR183 RBM47 TRIM36 P2RY14 CAPG MDFIC FRY ADA2 ELANE F5 ANXA3 AIF1 NR4A3 ZMAT3 CROT MX2 MX1 HLA-DMA LST1 SLC31A2 IGFBP7 PMP2 SPINT1 HEY1 TM6SF1 NCF2 CLEC7A PYCARD PLAU

Column: 41525_2021_248_MOESM5_ESM.xlsx-SNF5_DN_V1_DN-Ensemble_gene_ID; 41525_2021_248_MOESM5_ESM.xlsx-SNF5_DN_V1_DN-Gene_name
Caption: sets comprised of up- or down-regulated genes in Cluster 2, Cluster 3, and Cluster **4**  Supplementary Data 4
Genes (152): DIO2 OLR1 CD99L2 CTH PIP LY75 MYLK RGS16 ANGPTL4 KRT27 TINAGL1 TNFRSF21 PAPPA CLCA1 TFPI2 IRAG1 CNTN1 SLC16A3 UCHL1 FADS3 MMP13 TPD52L1 RRAD TMEM53 PTPRK RFX3 KCNAB1 SMIM10L1 WFIKKN1 SLC30A4 ITGA7 MMP10 MCUB CLEC1B HOXB9 PKP1 KIRREL1 PANX1 NPR1 NFKBIZ DNAJA4 GATAD2A CCR7 FBLIM1 ANK3 IL3RA MYH3 TCIM ABCA4 RPS6KA2 NIPAL2 PRSS12 RAPGEF3 ATP9A MMP3 CHRNB1 ATP8A2 CBR3 PTPRZ1 TRO ITGA3 LTB4R2 SPEG RBP4 STAR KNG1 TMEM176A OTUD7A ENO3 TNNT2 RAG2 CHODL FLYWCH2 HSD17B7 DSP YIPF2 HOXA5 EBF2 CELF4 PCOLCE2 DES PDZK1 CACNB4 GRIA3 SLCO3A1 CDH10 FRZB LOXL4 GABRB1 ANKRD1 IL11 VNN1 ARHGEF28 PRKG2 NHERF2 ESR1 ACYP2 IZUMO1R SIM2 FOXD1 CRMP1 CSGALNACT1 SLC44A4 RCAN2 MGST2 SYTL2 RNF128 CYP7B1 FLT4 C1QTNF1 CP NPR3 STMN4 IL13RA2 PKP2 IRS4 CRCT1 SMARCB1 SLC1A6 PPBP DSG2 RGS5 MAPK13 FOXG1 EFEMP1 IVL NNMT FAH RIMKLB KLK11 SNCA PDLIM5 CARD10 TMEM176B GDNF NSG1 RAB3GAP2 STK26 EFNA3 CDKN2A PRKAR1B DPEP1 BNC1 SH3RF1 GPX3 RABEPK TRAPPC6A ANXA8 P2RX5 FGF13 LMOD1 FABP4

Column: 41525_2021_248_MOESM5_ESM.xlsx-TGFB_UP_V1_DN-Ensemble_gene_ID; 41525_2021_248_MOESM5_ESM.xlsx-TGFB_UP_V1_DN-Gene_name
Caption: sets comprised of up- or down-regulated genes in Cluster 2, Cluster 3, and Cluster **4**  Supplementary Data 4
Genes (187): CHRND TBC1D22B WNT8B TEK JADE2 PPP1R3D RAI2 FBXL15 SPRY2 STK38L MN1 IFIT1 CYP2E1 CHRNG OSR2 GNAI1 ANGPTL4 ARK2N NPEPPS RDH16 RIMS2 UPK2 FNDC3B POLL MRM1 FCN3 ID1 PSG2 EIF2AK3 IRF1 ZXDC UGT8 SH3TC2 ZNF74 BIRC3 C1orf105 RPP25 NUFIP1 CDKN1B TMEM131L SKP2 ADAMTS1 NR2F2 C14orf93 IFT74 FAM13A THBD GCH1 BCL6 GOLPH3L SEPTIN4 NRSN2 RNF43 TLR5 MUSK MRPS6 MLYCD NUDT6 FAM234B TRO ZNF696 ZNF512B NPAS1 BAG4 GNE PAQR5 GPRC5C SYBU TRPM4 RASL10A ZNF652 PRR15L PLEKHF1 MITF EVI2A DUSP6 COL4A1 SPRY1 RIGI ZNF292 ANKMY2 EHHADH RAB11FIP2 TM7SF3 IFIT2 HS3ST1 FHL3 MINPP1 SAV1 KIF18A CCDC51 TF BDKRB2 CXCL2 RAB33A ARID5B AP1AR ADRB2 FRAT2 SERTAD2 PTX3 MYBL1 HAPLN1 EYA4 CAV3 CLEC2B RBM47 PEX12 SAP30 HSD3B2 PTGER4 ZPBP SMPD2 ZNF184 TBX19 ZFP64 ID2 GIT2 BET1L DUSP4 TUFT1 HSPG2 IGFBP1 GPR39 H2AC17 GATA3 ZMYND8 RGL1 MPPED2 CHST7 FRMD4B OTUB2 IL36G IRX5 FANCF RASGRF1 PGBD5 TMCC2 PLA2G12A ATRNL1 YJU2B SSX3 SMAD7 FOXO4 SCGB1D2 PTCH1 LGR4 FRS3 HSF2 SNAPC4 SLC5A3 NUDT18 HILPDA ISL1 FGF6 ADGRE3 IRF5 VAV3 BRME1 RAB38 PLXNA2 MAPKBP1 ZNF395 ANKMY1 IFIT3 PIK3R3 EHF AVPI1 PEX11B CAVIN2 MAP3K19 FSTL3 TFAP2A SLC30A1 KITLG PCBP3 TP53BP1 OR7A17 CXCL1 FBXL14 RGS2 ENTPD7 ACKR3 PRX CITED2 SLC35A1 CXADR

Column: 41525_2021_248_MOESM5_ESM.xlsx-STK33_SKM_UP-Ensemble_gene_ID
Caption: sets comprised of up- or down-regulated genes in Cluster 2, Cluster 3, and Cluster **4**  Supplementary Data 4
Genes (264): UNK STX12 H3C11 NFKBIA BBS12 NAMPT LMBRD2 ADORA3 CCL4 TK2 CDKN1A TFPI2 SANBR CD101 TLR10 STAM2 SIPA1L2 CREBRF ACSL6 LPXN SERAC1 TNFAIP2 CMTM1 STOX2 ADAM28 H2AC6 CD58 SMIM14 FGR CMTM3 RESF1 MFAP3L GBP2 TNFRSF21 PRTFDC1 TFPI MNS1 GK3 CREB5 ZNF432 GPR34 ACTA2 IFI16 EGR1 FAM20C UBE2W H2BC4 FABP4 IL1A H2AC16 MYEF2 HINT3 SULF2 IL1B CD36 OLR1 ARHGAP42 ZNF718 MIDN PTPRM GPR135 THAP1 FCHO2 TNF ADM LPAR6 IRF9 AMN1 RNF19B RTN1 CYTH4 LFNG RGS1 GPR65 SQSTM1 NFXL1 DPY19L4 ARL5B HMOX1 DYNLT5 LGALS1 DUSP1 RHOB H2BC3 MPEG1 ASPH PID1 SH2B3 RGS2 SYCP2 ANXA1 TMEM107 PLCXD2 MAP2 HBEGF KCNJ2 EVI5 TNFRSF11B H2BC8 ATRX PLAU WDR19 RND3 H4C8 THBD MPPED2 SAMD8 DAAM1 NBEAL1 RHOC STX6 RASGRP3 SLC67A2 ZFP36 PTPRO DNAJB4 RIT1 PHLDA1 RAB7B NINJ2 CCN3 CYBRD1 ARRDC3 NLRC4 H2BC21 RCBTB2 SYNJ2BP OSBPL11 LY96 KLF6 GNG11 MILR1 ZNF763 TP53INP1 TRIP11 CD9 TWF1 AMMECR1 SLC7A11 SUCNR1 IFT70B FGD4 C5AR1 SETBP1 NCF2 PLXNB2 MORN2 CRK BCL2A1 DNAAF4 ITGB8 CEP19 PALLD CDC37L1 SLC12A6 DNAJC15 BTG2 KLHL28 ZNF254 CDKN1C PPCS HECW2 MYBPH AFF4 GDPD1 ZCCHC14 H2AC11 ASB2 JUNB LRRC37A2 SOWAHC LCOR UNKL CPEB4 ZNF675 ZNF407 MSS51 RNF141 FAM177A1 MAFB IRF1 DYNC2LI1 GPR137C RGCC FCHSD1 TMOD2 SNX16 EPB41L5 CTSK CYBB GPR183 TFEC H2BC11 MXD1 DUSP8 GPR137B GLIPR1 APPL2 CD86 PLK2 IL10RA PKIB ERRFI1 H3C2 H2AC8 H2AC17 H3C1 ZBTB6 H2BC5 TRIM23 TTLL7 GCNA KMO CLDN1 KITLG H3C7 GPR132 CPEB2 RNF19A GBP3 TRIB1 UPP1 VSIR P2RY14 SGK1 BCLAF3 IL15 FAM131A EMP3 ZNF682 H3C12 BTBD7 TYROBP NECAP1 OLIG1 FNBP1L MATCAP2 TP53INP2 CALHM2 VSIG4 FOS DUSP5 TLR6 NMNAT1 SLC38A6 TLR1 H3C10 FCAMR CFL2 NFKBIZ BCL3 TMTC3 TBC1D8 FGL2 BMF ARID5B CD53 ETV1 MFAP3 TGFB1I1 PPP1R17 ERMAP SKIL TMEM71

Column: 41525_2021_248_MOESM5_ESM.xlsx-STK33_SKM_UP-Gene_name
Caption: sets comprised of up- or down-regulated genes in Cluster 2, Cluster 3, and Cluster **4**  Supplementary Data 4
Genes (264): MATCAP2 JUNB TFPI IFI16 CD9 RCBTB2 H2AC17 SAMD8 RTN1 H2BC4 H2AC11 H3C7 AFF4 RHOC AMN1 RNF141 MILR1 CD36 LY96 GCNA ZFP36 DYNC2LI1 SULF2 RND3 CYTH4 RHOB CPEB4 CCN3 ZNF682 FABP4 RGCC TBC1D8 PPP1R17 CDKN1A H2BC8 MFAP3 ZNF675 IL1B FGR ATRX TTLL7 H2BC21 CPEB2 LCOR GPR65 GBP3 CCL4 DUSP1 LGALS1 MSS51 MYEF2 ZNF718 ACTA2 TRIM23 SYCP2 BMF GDPD1 MYBPH ZBTB6 STOX2 RGS1 KMO APPL2 H2BC3 GPR135 ANXA1 STX6 MNS1 HBEGF SGK1 H2AC16 FCHO2 RNF19B TK2 DNAJC15 ZNF763 IL10RA DUSP5 TWF1 ETV1 RASGRP3 TFEC H3C2 ZNF254 ACSL6 TGFB1I1 MPEG1 KITLG EMP3 SIPA1L2 OLIG1 UBE2W RNF19A THBD FNBP1L CALHM2 GBP2 NAMPT OSBPL11 H3C12 CDC37L1 ARHGAP42 AMMECR1 PLCXD2 IRF9 THAP1 ARID5B GPR137B IL15 TLR10 SLC7A11 SUCNR1 DNAAF4 RIT1 HECW2 ERRFI1 IL1A LPXN DPY19L4 PTPRM SYNJ2BP KLHL28 IRF1 ITGB8 FCHSD1 CD101 CD86 MAFB PRTFDC1 STX12 TP53INP1 DUSP8 CYBB PPCS H2AC8 NFKBIA SLC12A6 CYBRD1 TNFRSF21 NMNAT1 NECAP1 NCF2 VSIG4 NFXL1 BBS12 H4C8 TP53INP2 HMOX1 RAB7B P2RY14 MXD1 TRIP11 ZNF117 CDKN1C PHLDA1 MIDN FOS SKIL GPR132 TMEM71 SERAC1 H3C11 CFL2 MPPED2 TLR1 NFKBIZ TLR6 LPAR6 H3C1 ERMAP NBEAL1 GK3 VSIR CMTM3 PTPRO SLC38A6 TRIB1 EGR1 ASPH SOWAHC WDR19 ZNF407 LRRC37A2 PID1 EPB41L5 PLAU GPR137C SANBR MAP2 C5AR1 CD53 CREB5 FAM20C HINT3 H2BC11 TFPI2 UNKL SNX16 UNK BCLAF3 FGD4 LMBRD2 PALLD SLC67A2 SH2B3 ASB2 DAAM1 CD58 ZCCHC14 BCL3 ADM H2BC5 DNAJB4 GLIPR1 TYROBP MFAP3L DYNLT5 BTBD7 SETBP1 H2AC6 CREBRF RESF1 TNF LFNG OLR1 KCNJ2 ARRDC3 FAM177A1 CLDN1 SQSTM1 ARL5B UPP1 SMIM14 CEP19 BTG2 TNFAIP2 NLRC4 PKIB KLF6 FAM131A TMOD2 MORN2 TMTC3 TMEM107 PLXNB2 ADAM28 ZNF432 GPR183 CTSK H3C10 EVI5 RGS2 FCAMR FGL2 BCL2A1 GNG11 NINJ2 TNFRSF11B CRK PLK2 STAM2 CMTM1 GPR34 ADORA3

Column: 41525_2021_248_MOESM5_ESM.xlsx-MYC_UP_V1_UP-Ensemble_gene_ID; 41525_2021_248_MOESM5_ESM.xlsx-MYC_UP_V1_UP-Gene_name
Caption: sets comprised of up- or down-regulated genes in Cluster 2, Cluster 3, and Cluster **4**  Supplementary Data 4
Genes (170): WDR43 PRMT3 ALG3 OR7C1 GEMIN5 TSFM TAF5 GLRX5 DENND2D CDCA7L EEF1E1 ITPR1 HSPBAP1 TECTB UNG PUS7 DPP7 NIP7 DDX10 P3H4 SORD ZNF593 JPH1 WDR83 NR2C2AP SHISA9 TMEFF2 KICS2 PUS3 IPO4 TMEM97 ABCC4 CHCHD10 UBE3D PIGW NDUFAF4 QTRT1 RPUSD4 ADGRE2 HSPA6 MRTO4 SLC25A15 LHX6 PRAP1 MMP16 FUT5 RRP9 TSSC4 POLR1G RPP40 PPRC1 GPD1L MICU1 SPATC1L KLF16 AHSA1 SLC25A22 HSPE1 ICAM5 LELP1 DIS3L ISOC2 SLC27A2 NEFH TDRD10 ECE2 DPYSL5 TRMT1 LRRC61 REPIN1 TMEM201 COQ8A CAPS SLC29A4 ZNF667 TRNAU1AP CFAP70 OR10H1 MTERF3 CAMKMT SPPL2C PRR3 GLS2 CALML4 ZNF215 MNT VWA3B PES1 SLC19A1 FOS LAS1L NLE1 DCTPP1 CCDC78 CGREF1 SAC3D1 FAM216A IL17D CHKA HS3ST3A1 EXOSC5 NOL6 PRR7 DLL3 TAF4B HLF PRELID3A EXOSC9 MBLAC2 DCAF4 TMEM132B NOC4L FARSB CD320 ZNF420 PLD6 PUS7L RRP12 ANO2 EEF1AKMT1 POLR1E KLRG2 VPS9D1 AGPAT3 GP2 TOP1MT HP UBIAD1 PCOLCE2 SCFD2 UTP15 DUSP2 ESF1 SLC6A15 CCDC124 P2RX5 UTP14A PMM2 MMP25 USE1 ADISSP AMPD2 RRP15 SLC25A26 QSOX2 ZNF549 TFB2M MPHOSPH10 RPTOR ZNRD2 MON1A PLA2G4A MTFP1 C5orf46 SMYD5 HS6ST2 WDR4 TGFBRAP1 PUS1 NOP14 TTYH2 PIM2 METTL1 SIX3 QTGAL APOA4 LYPD6 DGAT2 OAF DGKD
